Paper: PMC3319411
Gene lists read by software from the paper's tables and supplementary files (Rummagene). Names were converted to human gene symbols, whatever the organism studied; row order is not kept.

Column: NIHMS322843-supplement-8.xlsx-Supplementary_Table_S25-Unnamed_4
Caption: expression changes in several tissues of NMR subjected to 8% O2 for one week (**Supplementary Tables 25**)
Genes (628): A2M AADAC AASDHPPT ABCA6 ABCB4 ABHD5 ABLIM1 ACOT12 ACSL3 ADA ADAM9 ADAMTS14 ADAMTSL4 ADSS1 AFMID AFP AGXT AHCY ALKAL2 AMOTL2 AMPD2 AMY2A ANGPTL3 ANKRD37 ANP32E ANXA13 APLNR APOA2 APOA4 APOC3 APOE AQP11 ARHGEF16 ARPC5 ARRDC4 ASAP1 ASB1 ATF5 ATP1B3 ATP6V1B2 ATP6V1H ATXN7 AVEN B3GNT7 BAG3 BANK1 BBS10 BCL3 BCLAF1 BEAN1 BET1 BHMT BHMT2 BLMH BORCS5 BTG2 C1QC C1QTNF9 C4BPB C6 C9 CA1 CA2 CA3 CALHM6 CAV1 CBLN3 CBX2 CCDC17 CCDC9 CCHCR1 CCL23 CCL4L2 CCL5 CCM2 CCND3 CCT4 CD300C CD34 CD38 CD4 CD5L CD7 CD74 CEBPE CENPM CERS6 CFD CFDP1 CFL2 CGGBP1 CGN CGREF1 CHCHD2 CHD1L CHI3L1 CHID1 CHPF CLDN15 CLEC4E CLEC7A CMKLR1 CMPK2 CMTM6 CNOT3 COL4A4 COLEC10 COMMD7 COX18 COX5A COX6A1 COX7B COXFA4 CP CPN1 CREB3L3 CRLF3 CRP CRTC3 CSKMT CSNK1G2 CSRP2 CTBS CTCFL CUL7 CUX2 CXCL1 CXCL10 CXCL9 CYB5R3 CYCS CYP1A1 CYP26A1 CYP2A13 CYP2C9 CYP2J2 CYP2U1 CYP4A11 DAB2 DESI1 DGAT2 DIO1 DNAL4 DOCK6 DOK4 DPYS DUSP1 EHD3 EIF1AD EIF2S3 EIF3A EIF3E ELOVL2 ELOVL6 EMP3 EPAS1 EPHB6 ERG EXTL1 F11 F12 F5 FABP1 FABP4 FADS1 FADS2 FAM107A FAM149A FAM193B FANCI FBXO2 FDPS FDXACB1 FES FETUB FGF21 FGFR3 FGL1 FITM1 FKBP11 FKBP2 FLAD1 FLVCR2 FMO1 FOLR1 FPGS FRRS1 FUCA2 FURIN FXN FXYD1 G6PC1 GADD45G GBP1 GBP4 GBP6 GCAT GCK GDE1 GDF10 GIGYF1 GK GLA GLT1D1 GM2A GNAT1 GPAM GPN3 GPNMB GPR153 GPR39 GPRC5A GPRC5C GPX1 GPX3 GRAMD1B GREM2 GTF2A2 GTF2B GTF3C1 GUCA2B H2BC21 HAMP HAUS4 HBB HIRIP3 HJV HLA-DRB5 HMBS HMGCS1 HNF1A HNF1B HNMT HNRNPA1 HNRNPH1 HNRNPH3 HOXB2 HPR HPX HS2ST1 HS3ST1 HSD17B12 HSDL1 HSPA14 HYKK IDI1 IFI27 IFIT2 IFNGR2 IGF1 IGFBP1 IGSF6 IL18R1 IL22RA1 IL33 IL33R IL7 ING5 INHBA INMT INVS IRF6 ISG20 ITGB2 ITIH1 JCAD JMJD1C JUNB KANK2 KCNJ3 KDELR3 KIAA1217 KIFC3 LBP LCN2 LDHA LDLR LDOC1 LECT2 LENG8 LEPR LEPROT LGALS4 LIMA1 LITAF LPP LRAT LRIG1 LRP10 LRRFIP1 LTF LUC7L3 LY75 LYPD1 LYZ MACF1 MAGT1 MAOA MAOB MAP4K4 MARCHF2 MASP1 MATK MBD6 MCM10 METTL9 MFGE8 MFHAS1 MFSD2A MGP MIOX MIPOL1 MLXIPL MND1 MOXD1 MRPL58 MRPL9 MRPS28 MUC6 MVK MX1 MXRA8 MYC MYD88 MYL3 MYO10 MYO5A MYOM1 NAALADL2 NANOS3 NASP NAT1 NCAM1 NCK1 NECTIN1 NECTIN4 NEK3 NELFE NFIB NFIC NFIX NFKBIA NHERF2 NINJ1 NKTR NOM1 NOTCH1 NOTUM NPW NR1I2 NRP1 NRP2 NUDCD2 NUDT21 OASL OAT ODC1 OIT3 ORM1 P2RY13 P2RY2 PAFAH2 PALM2AKAP2 PALM3 PAQR7 PARD3 PARP16 PATL2 PC PCK1 PCSK9 PDCD1 PDCD4 PDE1B PDLIM3 PDP2 PDPR PEF1 PENK PFDN5 PFKFB3 PGAP3 PGC PGF PGLYRP2 PIGX PIM3 PIN4 PISD PLAAT3 PLCB1 PLD5 PLEKHG3 PLIN5 PLSCR1 PLXNB1 PLXND1 PMEPA1 PNISR PNN PNP PNPLA3 PNPLA4 PNPLA7 POLB POLR2H POMP POSTN PPIL1 PPM1B PPP1R37 PPP1R3C PREP PRG4 PRKAR1B PRKAR2B PRODH PRPF38B PRSS8 PSIP1 PSMB10 PSMB6 PSMC6 PSPH PTPA PTPN21 PTTG1 PZP R3HDM2 R3HDML RAB11FIP3 RAB13 RAB15 RAB3IP RAB9A RABGGTB RAC2 RAPH1 RASGEF1B RBP1 RCAN1 RCBTB2 RELN RERE RET RFTN1 RGN RGS16 RGS2 RHEB RNF214 RNF43 RPL10A RPL22L1 RPLP1 RPS19BP1 RPS20 RTN2 RXRG S100A13 S100A4 S100A8 S100A9 S100B S100P SAFB2 SCD SDC4 SEC14L2 SEC16B SEC22B SEMA4C SEPTIN4 SERPINA1 SERPINA10 SERPINA3 SERPINA6 SFT2D1 SFXN1 SFXN2 SGCB SGK1 SHISA3 SHISA4 SHLD2 SHMT1 SI SIAH2 SIPA1 SLC15A3 SLC16A1 SLC16A6 SLC1A1 SLC22A1 SLC25A22 SLC25A25 SLC25A30 SLC25A42 SLC25A47 SLC28A2 SLC2A2 SLC2A5 SLC2A9 SLC31A1 SLC35G1 SLC38A5 SLC39A12 SLC41A2 SLC43A1 SLC43A2 SLC6A11 SLC6A13 SLC7A2 SLCO2B1 SMAD5 SMAD6 SMARCA2 SMOC1 SMTN SMYD3 SNRNP70 SNRPN SOCS3 SOD2 SOD3 SORBS1 SPATA18 SRCIN1 SREBF1 SRMS SRRM2 SRSF11 SRSF4 SS18 SSNA1 SSR3 ST3GAL2 STAB1 STAB2 STEAP1 STEAP4 STS STX1B SUGP1 SULT1C2 SULT1C4 SYNE2 SYS1 TAF12 TAF15 TAP1 TAPBPL TAT TBC1D20 TBC1D23 TBC1D7 TBC1D9 TBX10 TBX3 TCF20 TCF7L2 TCHP TCN1 TENT5C TFRC TIMM10B TLE3 TLN2 TM7SF2 TMBIM1 TMCC1 TMED7-TICAM2 TMEM109 TMEM14A TMEM170B TMEM185A TMEM222 TMEM229B TMEM59 TMEM72 TMEM9 TNFRSF1A TNFSF13B TNS1 TNS2 TOMM20 TOMM22 TOMM6 TPD52 TRAPPC2 TRIM14 TRIM24 TRIM72 TRMT1 TRPV6 TSKU TTC39B TXNIP UBE2E2 UBE2H UBE2L6 UFD1 UGCG UGT1A3 UGT1A6 UPK3A UPK3B UQCRFS1 VDAC3 VKORC1 VMP1 VOPP1 VSNL1 VWF WDR45 WDR83 WHR1 WIPI1 WSB2 YIPF6 ZBTB45 ZC3H18 ZNF292 ZNF326 ZNF395 ZNF664 ZNF697 ZNF709

Column: NIHMS322843-supplement-8.xlsx-Supplementary_Table_S26-Unnamed_4
Caption: expression changes in several tissues of NMR subjected to 8% O2 for one week (**Supplementary Tables 25**)
Genes (934): A1CF AACS AASS ABAT ABCC2 ABCD4 ABCG2 ABHD10 ABHD2 ABI2 ABR ACADSB ACAP2 ACAT2 ACBD7 ACE ACER3 ACKR3 ACLY ACOX1 ACSL1 ACSM3 ACSS2 ACSS3 ACTR3B ACVR1B ADAMTS13 ADCK5 ADCY1 ADGRB1 ADGRF1 ADM2 ADORA1 AFF1 AFF2 AFF4 AFMID AGFG2 AGO4 AHR AK1 AK4 AK7 AKR1B1 AKR1D1 ALAS1 ALDH1A2 ALDH1L2 ALDH3B1 ALDH6A1 ALDOB ALDOC ALG11 ALKBH8 AMY2A ANK1 ANKRD2 ANKS4B ANPEP ANXA9 AOX1 AP1B1 AP1G1 AP1G2 AP1S2 AP3B2 APBB1 APOA1 APOB AQP2 AQP5 AQP6 ARFGEF1 ARFGEF2 ARHGAP10 ARHGAP19 ARHGAP32 ARID2 ARID5B ARL4A ARL6IP1 ARNT2 ARPC5 ART3 ASB5 ASPA ASPHD2 ASS1 ATF6 ATOH8 ATP11B ATP6V0D2 ATP6V1C2 ATP6V1G3 ATRN ATXN1 ATXN1L ATXN7 AUTS2 AVPI1 B3GNT9 B4GALNT3 B4GALNT4 B4GALT1 BAIAP2L1 BAK1 BCAN BCHE BCL2L11 BGLAP BHLHE41 BICDL2 BMP3 BMPR2 BNC1 BNC2 BSND C1GALT1 C1QB C1QC C3 CA11 CA12 CA13 CA14 CA2 CADM4 CAMK1 CARD14 CASTOR1 CAT CCDC106 CCDC160 CCDC191 CCL28 CCND1 CD200 CD74 CDC42EP2 CDC42EP3 CDC42SE2 CDH13 CDH6 CDHR5 CDK19 CDKN1A CDKN2B CDON CEACAM1 CEBPE CEL CELF1 CENPW CEP350 CERS6 CES2 CFB CHCHD6 CHDH CHGA CHGB CHMP4C CHN1 CHST2 CILK1 CITED1 CITED4 CKB CKS2 CLCN5 CLDN15 CLDN2 CLDN7 CLDND2 CLOCK CLTC CMBL CMTM4 CNKSR1 CNOT1 CNOT6 COL17A1 COL18A1 COX6B2 CPD CPEB2 CPEB4 CPNE5 CPT1A CPT1C CPXM2 CRABP1 CREB3L2 CRKL CRYBB2 CTSS CTXN1 CUBN CUEDC2 CUX1 CX3CL1 CYP11A1 CYP11B1 CYP11B2 CYP17A1 CYP24A1 CYP2C18 CYP2F1 CYP2J2 CYP4X1 CYP7B1 DAB1 DBT DCAF7 DDC DDIT3 DDX6 DENND11 DES DFFA DGKA DHCR24 DIP2B DIPK1B DKKL1 DLG2 DMRT2 DMXL2 DNAJB14 DNAJC16 DNASE1 DNLZ DPEP1 DPP4 DPP8 DPT DPYD DST DTYMK DUSP22 DUSP5 DUSP7 EAF2 ECM2 EDEM3 EEF1A2 EFR3B EGFL6 EHD1 EHHADH EIF4EBP1 EIF4EBP2 ELF3 ELF5 ELMOD1 ELOVL4 ELOVL5 EMC6 EN2 ENDOG ENOSF1 ENPEP ENTPD5 EPB41 EPB41L1 EPM2A EPN3 EPOR EPS8L1 ERBB3 ERLIN2 ESRRG ETV6 EXOC4 EXOC6B EYA4 F12 F2 F3 F7 FABP3 FAM120C FAM168B FAM43A FANCI FBN1 FBXL17 FBXO32 FDPS FDXR FERMT1 FEZ1 FGF12 FKBP1B FLAD1 FMO2 FOSL2 FOXN3 FOXO3 FREM1 FREM2 FRMD4B FXYD1 FZD5 GAA GABRD GAL3ST3 GALNT14 GAREM1 GATM GBP1 GBP4 GBP5 GBP6 GCLM GDF10 GDF15 GGACT GGH GHRHR GIPC2 GLG1 GLUL GLYAT GNAQ GNMT GNS GP2 GPD1 GPLD1 GPM6B GPR158 GPRC5C GPX2 GPX3 GREM1 GREM2 GRID2IP GSTA1 GTF2A1 H3C15 H4C14 HADHB HAO2 HBB HEXB HFE HIF1AN HIPK1 HIPK2 HLA-DRB5 HLF HMBOX1 HMGB3 HMOX1 HNF4A HNF4G HOMER1 HOMER2 HOXA11 HOXA3 HOXB6 HOXB7 HOXB8 HOXC8 HOXC9 HOXD3 HOXD4 HOXD8 HPD HRCT1 HSCB HSD17B14 HSD17B7 HSPA12A HSPB6 HSPB8 HTATIP2 HYCC2 ID1 ID2 IDH1 IGDCC4 IGF1R IGF2R IGFBP2 IGFBP3 IGSF11 IL1RAP IL6ST ILDR2 IMPACT INMT INSR IRAK3 IREB2 ISYNA1 ITCH ITGA1 ITGB4 ITPR2 ITPRIPL2 JAM3 JPT1 KANK3 KCNE1 KCNJ11 KCNJ13 KCNK3 KCTD18 KDM7A KDR KIAA1191 KIAA1549 KIAA1671 KIF4A KIFC2 KITLG KLF9 KLHL3 KLHL36 KLHL38 KLHL8 KLK8 KPTN KREMEN1 KYNU LAMA1 LAMB3 LAMC3 LAMP2 LARP4B LDHD LEF1 LEMD3 LFNG LGALS4 LGMN LHFPL2 LIFR LIN7A LMTK2 LNPEP LNX2 LONP2 LONRF3 LPAR1 LPP LRBA LRG1 LRIG2 LRP2 LRP4 LRRC19 LRRC32 LRRC58 LRRK2 LTBP2 LY6E LYPD2 LYRM7 MACROD1 MAF MAMDC4 MAML2 MAN1A1 MAOA MAP2K6 MAP3K13 MAPK1 MAPK4 MAPT MASP2 MATK MBL2 MBNL1 MC2R MCC MESP2 METTL14 MFAP3L MFNG MGAT4A MIA2 MIB1 MIPOL1 MLANA MME MNS1 MOB1B MOB3B MPDZ MRAP MRC1 MRPL9 MRPS6 MTF1 MTFP1 MTHFR MTMR4 MTPN MTX3 MUC6 MUS81 MYORG MYOZ2 N4BP3 NAALADL2 NAGPA NANS NAT1 NAT14 NAT8 NCKAP5 NCOA1 NCOA2 NCS1 NEFH NEFM NEGR1 NEK9 NEXN NFATC3 NHLRC2 NHLRC3 NIBAN1 NID1 NIFK NKG7 NME9 NOL3 NOTCH2 NOX4 NPDC1 NPPC NPR3 NPRL2 NPTXR NPW NR0B1 NR3C1 NR4A1 NR5A1 NRCAM NT5C NT5E NTMT1 NUBPL NUCB2 NUFIP2 NUPR1 NXPH4 OAT OPA3 OPHN1 OR2T11 ORC6 OSBPL8 OSTM1 OTUD3 PACSIN3 PAFAH1B2 PAFAH2 PALLD PALM3 PALMD PAX2 PBXIP1 PC PCK1 PCK2 PCOLCE2 PCP4L1 PCYOX1 PDE4D PDGFRA PDGFRB PDK4 PDP2 PDPK1 PDPN PELI2 PENK PER2 PEX14 PHACTR2 PHC3 PHF14 PHGDH PHLDA1 PHYHD1 PIK3AP1 PIKFYVE PIN4 PITPNC1 PKIA PKLR PLA2G10 PLA2G2A PLA2R1 PLAU PLD1 PLEKHA2 PLEKHB2 PLXDC2 PLXNA2 PLXNB3 PMVK PNKP PNP PODXL POLR3K PPARA PPP1R14B PPP1R16B PPP1R1B PPP1R37 PPTC7 PPY PRKAA2 PRKAB2 PRKAR2B PRKCA PRR5L PRRG4 PRRX1 PRSS53 PSCA PSEN1 PSMG1 PSMG4 PSPH PTGES PTGIS PTGS1 PTP4A3 PTPRB PTPRD PTPRJ PTPRK PTPRQ PVALB QKI RAB11FIP1 RAB15 RALGAPA2 RAMP1 RAP1GAP RAP2C RAPH1 RARRES2 RASAL1 RASAL2 RASGEF1B RASL11A RASSF2 RBM47 RBP1 RC3H1 RC3H2 RCBTB2 RCN1 RGL1 RGS7 RHOF RIBC2 RIDA RNASE6 RNASEH2C RNF152 RNF185 RNF217 RORA RP2 RPAIN RPL10A RPL22L1 RPL36A RPLP2 RPS17 RPS27L RSPO3 RTN4RL1 RXRA S100A10 S100A13 S100A8 S100A9 S100G S100P S1PR3 SAMD13 SAMD8 SATB1 SCARB1 SCG5 SCIN SCRN1 SCYL2 SDC1 SDC4 SEC23A SEL1L SELENOM SEMA3C SEMA3D SEMA3G SEMA4D SEMA6A SERINC5 SERPINB8 SESN2 SESN3 SFT2D3 SFXN1 SGCE SGMS2 SGPP1 SH3BGR SH3BGRL3 SH3KBP1 SHROOM4 SIK2 SIM2 SLC13A1 SLC13A2 SLC13A3 SLC14A1 SLC14A2 SLC16A1 SLC16A10 SLC16A12 SLC16A14 SLC16A2 SLC16A5 SLC16A6 SLC16A9 SLC17A1 SLC17A3 SLC22A13 SLC22A2 SLC22A4 SLC22A5 SLC22A8 SLC23A1 SLC24A5 SLC25A15 SLC25A20 SLC25A30 SLC25A35 SLC25A46 SLC26A1 SLC2A13 SLC2A2 SLC2A9 SLC30A10 SLC30A7 SLC31A1 SLC34A2 SLC35A3 SLC37A4 SLC39A9 SLC47A1 SLC4A1 SLC4A4 SLC51A SLC5A12 SLC5A3 SLC5A6 SLC5A8 SLC60A2 SLC66A3 SLC6A12 SLC6A19 SLC6A20 SLC6A4 SLC7A7 SLC7A8 SLC7A9 SLCO1A2 SLCO2B1 SLCO4A1 SMAD5 SMARCD3 SMCR8 SMG1 SMPDL3A SMYD3 SNTB2 SNX10 SNX27 SNX29 SNX30 SNX33 SOD2 SOX17 SOX6 SPIN1 SPINK2 SPINK8 SPMAP2 SPON2 SPP1 SPTLC2 SREBF1 SREK1IP1 SSH2 SSPN ST6GALNAC3 STAR STBD1 STC1 STEAP3 STIMATE STK35 STK4 STOM SUCNR1 SUSD2 SUSD6 SYBU SYNM SYT7 SYT8 TAB3 TACSTD2 TAF15 TAGLN3 TBC1D12 TBL1XR1 TBX3 TCEANC TCF20 TCN2 TEAD1 TENT5C TFEC TGFBR1 TGFBR2 TGFBRAP1 TGIF1 TGOLN2 TH THBD THRB TINAG TINF2 TJP3 TLE2 TM7SF2 TMBIM1 TMBIM6 TMED8 TMEM108 TMEM213 TMEM41B TMEM45B TMEM47 TMEM52 TMEM54 TMEM59L TNKS TNNI2 TNNI3 TNNT1 TPSAB1 TRAK2 TRAPPC2 TRH TRIP13 TSC1 TSC22D2 TSSC4 TTBK2 TTC36 TTC39C TTYH1 TUBB3 TXNIP TXNL4B TYMS TYRP1 UBASH3B UBR3 UBXN2B UCMA UCP2 UGCG UGGT1 UHMK1 UNC119B UPF3B UPK1B UQCRH USF3 USP22 USP46 UXT VASN VDAC1 VDR VEGFC VIL1 VIPR2 VNN1 WAS WDFY3 WDR73 WEE1 WFDC2 WNT4 WNT7B XIAP XPR1 XYLB YAP1 YEATS4 YES1 YPEL3 ZBTB41 ZBTB44 ZC3H8 ZCCHC17 ZFP1 ZFX ZFYVE26 ZNF177 ZNF275 ZNF516 ZNF618 ZNF627 ZNF704 ZNF792 ZRSR2

Column: NIHMS322843-supplement-8.xlsx-Supplementary_Table_S27-Unnamed_4
Caption: expression changes in several tissues of NMR subjected to 8% O2 for one week (**Supplementary Tables 25**)
Genes (345): ACKR1 ADRA1D AFAP1L2 AGTRAP ALOX12 ALOX5AP ANKS4B ANP32B ANP32E AP1S2 AP3S1 APOC1 ARC ARF4 ASF1B ATP2A3 ATP5MF ATP5MG ATP6V1E1 ATP6V1G1 AZI2 B2M BARHL1 BARHL2 BMP7 BOLA2 C1QC C1QL3 CA4 CA8 CABP7 CACYBP CALML4 CAMP CAPN3 CAPZA1 CBLN3 CBX3 CCDC12 CCDC126 CCN2 CD63 CD74 CDADC1 CDC42 CDC42EP1 CDH9 CEL CENPV CEP57 CFB CFD CGN CHAC1 CHCHD1 CHD7 CHMP4B CHRNA7 CHST10 CIAPIN1 CISD1 CKMT2 CLDN19 CLIC4 CMTM7 CNIH1 CNIH2 CNIH3 CNKSR3 CNMD COA3 COL13A1 COL27A1 COL5A2 COL8A2 COMMD1 COX19 COX6A1 CPNE4 CPNE6 CRTC3 CX3CR1 DCUN1D1 DDTL DDX19B DENND10 DGKA DLK2 DNAI4 DYNLL1 DYNLT3 EBF1 EEF1A1 EFHC1 EFS EIF3E EIF4A2 ELOF1 EMX1 EMX2 EN2 EOMES EPHX2 EPS8L2 ERICH1 ETV1 EXOSC5 EXPH5 FABP7 FAIM FAM171B FAM89B FANCI FAT2 FBLN1 FCN3 FGD3 FGF11 FIBCD1 FMOD FOS FOXH1 FOXN3 FOXO6 FUCA2 GABRA6 GABRG1 GDE1 GDF10 GKAP1 GLRA1 GLRX GNB1L GNB4 GOLGA7 GOLIM4 GPR143 GRID2 GRID2IP GRM4 GRP GTF2A2 H2AC17 H2BC17 HAUS7 HBE1 HEG1 HIRIP3 HLA-DRB5 HMGB3 HSD17B6 HSD17B8 HSPA8 HTR1A IFT46 IKBIP IL16 IQCJ IRF3 IRF6 ITM2B ITPR1 KAT2B KATNA1 KCNJ12 KCTD16 KGD4 KIF4A KISS1R KRT19 LAPTM5 LCAT LHFPL6 LIX1 LLPH LMO1 LPCAT2 LRRTM1 LSM14A LSP1 LY6G5B MAF MAK16 MASP1 MAX MED4 MGAT4C MGP MOB4 MORF4L1 MORF4L2 MPHOSPH6 MPZL3 MRPL37 MRPS21 MT3 MTX3 NAA50 NDN NDUFA1 NDUFA6 NDUFA8 NETO1 NEUROD1 NIPSNAP1 NNAT NOP10 NPAS4 NPM1 NPY1R NRM NUDT11 OLFML2B OPALIN OPRK1 P2RY13 PARP11 PAX6 PCBP2 PCDHB15 PCNP PCP2 PDGFC PDK4 PFDN4 PHOSPHO1 PHYHD1 PIM2 PLCB4 PMCH PNN PNPLA2 PNPLA4 POLR2L POU2F1 PPFIBP2 PPIF PPP1R18 PROKR2 PROM1 PRRG1 PRRG3 PRRX1 PSMA7 PSMD9 PTPN2 PVALB RAB13 RAB27B RAB5A RAB9A RAMAC RANBP3L RAPGEF5 RARRES1 RASSF4 RASSF8 RELL1 RHEB RHOF RNF10 RNF11 RNF39 RPF2 RPL10 RPL13A RPL17 RPL21 RPL23A RPL27 RPL36A RPL39 RPLP2 RPP14 RPS24 RPS6KA1 RPSA RWDD1 S100A8 S100A9 SEC62 SERF1B SET SHD SLBP SLC25A22 SLC5A5 SLC7A3 SMC5 SNAP23 SPIN2B SPRYD4 SRD5A1 SSBP1 SST SSTR2 ST18 ST6GALNAC5 ST8SIA6 STARD5 SUSD2 TAX1BP1 TBC1D7 TCEAL9 TCEANC TCF20 TIMP4 TINF2 TIPE3 TIPRL TMEM179 TMEM42 TMEM65 TMEM74 TMEM98 TOMM20 TPD52 TPM4 TRIM65 TRPC3 TTC1 TUBA1C TUBA4A TUBA8 TXNDC17 TXNL4B TYW3 UBE2L3 UBE2V1 UBXN1 USP3 VAMP4 VEGFB VSTM2B VTI1B WDR45 ZBTB1 ZCCHC2 ZCRB1 ZDHHC23 ZIC1 ZIC2 ZIC4 ZIC5 ZYX

Column: NIHMS322843-supplement-8.xlsx-Supplementary_Table_31-Unnamed_4
Caption: expression changes in several tissues of NMR subjected to 8% O2 for one week (**Supplementary Tables 25**)
Genes (110): AFMID ANP32E AP1S2 ARMC12 ARPC5 BBLN C15orf61 C1QC CD74 CEBPE CEL CERS6 CFAP119 CFB CFD CGN CLDN15 CRTC3 CYP2J2 DGKA ECRG4 EIF3E EN2 FANCI FDPS FLAD1 FUCA2 FXYD1 GBP1 GBP4 GBP6 GDE1 GDF10 GPRC5C GPX3 GREM2 GRID2IP HBB HIRIP3 HLA-DRB5 INMT IRF6 KIF4A LGALS4 MAF MATK MGP MIPOL1 MRPL9 MUC6 NAT1 NPW OAT P2RY13 PAFAH2 PALM3 PBDC1 PC PCK1 PDK4 PENK PHYHD1 PIN4 PNN PNP PNPLA4 PPP1R37 PRRX1 PSPH PVALB RAB13 RAB15 RAB9A RASGEF1B RBP1 RCBTB2 RPL10A RPL36A RPLP2 S100A13 S100A8 S100A9 SDC4 SFXN1 SLC16A1 SLC16A6 SLC25A22 SLC25A30 SLC2A9 SLC31A1 SLCO2B1 SMYD3 SOD2 SREBF1 SUSD2 TAF15 TBC1D7 TBX3 TCEANC TCF20 TENT5C TINF2 TM7SF2 TMBIM1 TOMM20 TPD52 TRAPPC2 TXNIP UGCG WDR45

Column: nihms-322843.pdf-2-RBP3
Genes (17): ARR3 CRYBA4 CRYBB3 EYS GJA10 GNAT2 GRK7 GUCA1B GUCA1C OPN1LW OPN1MW PDE6C PDE6H PRCD RD3 RP1L1 SLC24A1

Column: NIHMS322843-supplement-7.xlsx-Supplementary_Table_13-Unnamed_2
Caption: 15. We also identified 244 pseudogenes, containing 183 frameshift and 119 premature termination events (**Supplementary Tables 16**)
Genes (59): ADM5 AGAP5 ANKRD62 ANO7 ATAD3C C11orf21 CAPN8 CCDC185 CCL13 CD46 CD52 CD58 CDPF1 CLPSL1 CMTM1 COMMD9 CR1 CR1L DBF4B ETV7 FOLR3 G0S2 HES7 IFI6 KLRG2 KRTAP9-3 KRTAP9-4 KRTAP9-6 KRTAP9-8 KRTAP9-9 MUC21 MYEOV MYO18A NBPF1 PKIB PURB PYCARD RFPL1 SFXN4 SH2D1B SLC35G5 SPATA12 SPATA32 SPDYE1 SZT2 TCL1B TIGD1 TNFRSF10C TNFRSF10D TPRX1 TRIM43 TRIM43B TSACC UQCC4 UTS2 WDR38 ZNF19 ZNF517 ZNF589

Column: NIHMS322843-supplement-7.xlsx-Supplementary_Table_16-Unnamed_3
Caption: 15. We also identified 244 pseudogenes, containing 183 frameshift and 119 premature termination events (**Supplementary Tables 16**)
Genes (181): ABHD16B ACIN1 ACOT2 ADAM29 ALDH1B1 AMPD2 ANGPTL5 ANKRD2 ANKRD42 ARMC12 ARMCX6 AUP1 C19orf73 CACNG5 CAMSAP2 CCIN CCT6B CDC42 CDIP1 CDK18 CDKN1B CETP CHAC1 CKMT1B CLDN16 CLDN25 CLEC12B CNBD2 CNOT4 COG5 CRYBB3 CSNK1A1L CTRB1 CYB5R2 DDO DEDD DMRTC2 DNAJC22 DUSP21 DYDC1 EXOC7 FANCM FASTK FBXO34 FCSK FPGT GCAT GGT5 GJA10 GNAT2 GON4L GPX2 GRK7 GSTA4 GTSF1L GUCA1B H1-0 H2BC11 HAGHL HAUS2 HMGB1 HPR HSPA6 ICAM4 IFT57 IL12A IL2RG IRAG1 IRGC ITGB5 KCNRG LACTBL1 LHFPL7 LRRC38 LRRC69 MATN2 MIF4GD MLNR MTF1 MTFR1 MTMR11 MTNR1A MTNR1B NHEJ1 NOXRED1 NPFF NPL OAZ2 OAZ3 OR10J1 OR11G2 OR13C4 OR13C8 OR14A2 OR1D5 OR1L6 OR2AJ1 OR2C3 OR2G2 OR2G3 OR2G6 OR2K2 OR2S2 OR2T1 OR2T11 OR2T6 OR2T7 OR2W3 OR51A7 OR51F1 OR52E2 OR52K2 OR5A2 OR5B21 OR5K3 OR6C6 OR6C65 OR6F1 OR6K6 OR6Q1 OR6X1 OR7D2 OR9A4 OR9G1 OR9K2 PANK1 PDE6H PFKM PLA2G2C PRSS48 PSKH2 PSMD13 PSME1 PTPN7 RAB34 RARA RBM48 REP15 RIMBP3C RNASE11 RNF5 RPL26L1 RPP21 RXFP1 SCP2D1 SHBG SIT1 SLC16A11 SLC35E3 SMTN SOSTDC1 SPATC1L SPCS1 STK16 SULT6B1 SYNE2 TAAR6 TAF4B TBC1D8B TBCA TBX22 TEN1 TRIM17 TRIML1 TRIT1 TSPYL6 TTC19 TTLL13 TUB USO1 VAMP7 VPS72 WFDC10A XRRA1 ZC3H15 ZNF215 ZNF428 ZNF514 ZNF891 ZSWIM1 ZSWIM2

Column: NIHMS322843-supplement-7.xlsx-Supplementary_Table_21-Supplementary_Table_21_Gene_expression_in_NMR_compared_to_the_human_brain_aging_data
Caption: 15. We also identified 244 pseudogenes, containing 183 frameshift and 119 premature termination events (**Supplementary Tables 16**)
Genes (47): ADORA3 ARPC2 ATG7 BHLHE41 CALCOCO1 CAMK2N1 CLK1 COPS7A CTDSP2 CXCL14 CYP46A1 ELF2 FABP3 FRMPD2 GDPD3 GSS GUK1 HBQ1 HLA-DPB1 HMGB3 HSD11B1L KCNF1 KCNIP1 LHX6 LRCH4 MRPL28 MTUS1 NPM3 NXPH1 OLFM1 PATL1 PLEKHM1 RDH5 RNASE4 RUFY1 SLC16A9 SLC25A6 SLC66A2 SMAD3 ST3GAL2 SVOP TAC3 TENT5A TMEM121 TXNIP UCKL1 VIP

Column: NIHMS322843-supplement-7.xlsx-Supplementary_Table_22-Supplementary_Table_22_Comparison_of_NMR_gene_expression_with_the_meta-analysis_of_genes_that_show_increased_expression_with_age
Caption: 15. We also identified 244 pseudogenes, containing 183 frameshift and 119 premature termination events (**Supplementary Tables 16**)
Genes (53): ADIPOR2 ANXA3 ANXA5 APOD B2M C1QA C1QB C1QC C3 C4A CLIC4 CLU CTSS DERL1 EFCAB14 EFEMP1 FCGR2A FCGR2B GBP2 GFAP GNS GPNMB GSTA1 H1-2 HBA1 HCST HLA-G IL33 JCHAIN LAPTM5 LGALS3 LITAF LYZ MGST1 MPEG1 MSN MT1F NDRG1 NPC2 PCSK6 PSMD11 PTGES3 RASA3 RNF213 S100A4 S100A6 SERPING1 SGK1 SPP1 TMED10 TXNIP VAT1 VWF

Column: NIHMS322843-supplement-7.xlsx-Supplementary_Table_23-Supplementary_Table_23_Comparison_of_NMR_gene_expression_with_the_meta-analysis_of_genes_that_show_decreased_expression_with_age
Caption: 15. We also identified 244 pseudogenes, containing 183 frameshift and 119 premature termination events (**Supplementary Tables 16**)
Genes (16): ACSS2 ATP5MC3 CA4 CALB1 COL1A1 COL3A1 COL4A5 CX3CL1 DIABLO FABP3 GHITM NDUFB11 NREP TFRC UQCRFS1 UQCRQ

Column: NIHMS322843-supplement-1.pdf-10-Unnamed_0
Caption: shotgun strategy to sequence the genome of an individual male NMR (Table 1 and **Supplementary Tables 1**)
Genes (31): ABCA9 ABCC10 BTF3 C12orf43 CARD6 CCDC15 COL4A2 DNAJC1 DPEP1 ERICH3 FGFR2 FLG2 HIVEP2 KIAA0319 MEGF6 NCKAP5L PAK5 PCARE PCDHA3 PCDHAC2 PCDHGB1 PEAR1 RHOBTB2 ROBO4 SLC19A3 SLC9C2 TAAR2 TBR1 TEP1 TMPO ZKSCAN7

Column: NIHMS322843-supplement-1.pdf-11-OR56A3
Caption: shotgun strategy to sequence the genome of an individual male NMR (Table 1 and **Supplementary Tables 1**)
Genes (37): ADAMTS7 ADGRG4 ANKRD26 APOBR BPIFB1 CCDC27 COL18A1 COL24A1 COL3A1 COL4A2 DHRS11 DMRTA2 E2F4 FCRL1 FOLR1 GABRQ GAL GTF2F2 HEG1 HIPK1 IGBP1 KCNQ1 LETM1 LGALS8 LMAN1 MAGEA10 MTMR2 MYL6 OLFM4 PRAMEF12 PRAMEF5 PRKD2 RPRD1A SCARF1 SLAMF7 SPTB ZKSCAN7

Column: NIHMS322843-supplement-1.pdf-12-DPP3
Caption: shotgun strategy to sequence the genome of an individual male NMR (Table 1 and **Supplementary Tables 1**)
Genes (38): AGRP ANGPT4 ANO1 C16orf86 CEL CLDN8 COL23A1 COL7A1 DNM1L GATA1 GREB1L HEATR9 HMX1 KMT2E LCN9 MAGEA10 MIDEAS MISP NTN5 P4HA1 PARP14 PIEZO1 PLCZ1 PPP1R3F PRSS58 RBM28 RBM4 RRP1B SERPINA1 SFR1 SLC30A5 SPI1 STRC SUGT1 SYCP2 TERF1 VPS13A WDSUB1

Column: NIHMS322843-supplement-1.pdf-13-NUMB
Caption: shotgun strategy to sequence the genome of an individual male NMR (Table 1 and **Supplementary Tables 1**)
Genes (29): ADAMTS13 AIRE AP2A2 ATF6 AVP BDP1 CACNA1C CCL8 CD320 CD34 CEACAM16 CEP162 GAS2L2 GSTO1 HDC HIRIP3 KRT31 MAGEA10 MCRIP2 MRPL28 MYBBP1A PDCD5 PECR PRRT2 RELCH RIPOR3 SPINK5 TMEM31 ZNF592

Column: NIHMS322843-supplement-1.pdf-14-Symbol
Caption: shotgun strategy to sequence the genome of an individual male NMR (Table 1 and **Supplementary Tables 1**)
Genes (27): ADAMTSL1 ALDOB ATG7 ATP8B1 BBS7 CLIC6 COL5A2 CYSLTR2 DOCK5 FREM2 GPR176 HERC2 HMCN1 INTS9 NR2C1 OSBP PUM1 SLC25A36 SLC5A9 STARD13 TUBE1 UCP1 UNC13B USP54 VPS35L VPS41 WARS1

Column: NIHMS322843-supplement-1.pdf-16-Unnamed_0
Caption: shotgun strategy to sequence the genome of an individual male NMR (Table 1 and **Supplementary Tables 1**)
Genes (5): AANAT ASMT DDC TPH1 TPH2
